Paper: PMC11996867
Source: Rummagene, which extracts columns of genes from supplementary tables. Genes are given as human symbols even where the study used another organism, and not in the table's order.

Column: jci-135-175241-s196.xls-Supplementary_Table_2-Suppl_Table_2
Genes (1508): ZFP36L1 F2R APOE FCGR2A CTSB ME1 EMB GZMA STAB2 RPL36A HAMP ABI3 EML4 TCIM ADH1B JAK1 TMEM154 TOX PRMT2 HNMT ATOX1 GP1BA AP2S1 FUCA1 GPRIN3 PAH TNFRSF18 BCHE SELENOP SCP2 RPL35 SMOX ADAM8 CD40LG SH2D1A BATF ITK EMP3 FGB CAVIN2 SEC62 JUN ATP5MC2 SERPINH1 CD1C GIMAP7 LYN CPNE5 DTHD1 CALM2 EIF3E LRP1 SERPINB1 GAPT SMIM3 TFPI CCR6 DPP4 PLEK OAS1 CD83 PLBD1 LIMD2 ENG FCRL6 GSAP FGFBP2 TNFRSF1A NDUFB7 BTF3 GIMAP6 TUBA4A HPD SP100 SULT2A1 CDK5RAP3 SUSD3 TMEM243 FBL HSPG2 TSPAN3 FMO3 MAP3K8 FCN2 TEK TXK FAM167B CD93 PNOC CLDND1 ANKRD55 ADH4 CTSS HCST JAML PTPN12 TNFSF13B ARHGAP18 PRDX3 KIF2A SOD2 FCRL3 TSPAN15 FABP1 PBXIP1 TMT1A CCL3 TSEN54 TCF4 CRYL1 PSTPIP1 TKT ID3 IFI27 NAAA TINAGL1 CD68 FYB1 IFIT1 MT1E SPIB H4C3 UXT NAPSA POU2F2 CALD1 BTK AP1S2 RPS20 CYTIP IFITM1 CMIP TNFRSF13C FCGR3B CYBA EIF3H FSCN1 FAM110A SORD RPS2 TUBA8 ATP5MG TRAT1 CSTA LAMTOR4 PARP1 FCER1G LZTFL1 SNX3 HLA-DMB A2M METTL9 CD24 ANXA5 RAB13 MPP1 ATP8B4 LRRC25 ACAA2 ECHS1 HPX TTC38 CLIC2 AOAH CCR1 TTR RPS4Y1 PCK2 PNN MATK CLEC17A CAV1 PTPN22 PTCRA SYTL2 PTPN2 CAPZA2 NT5E ITGB1 RPL13A GP9 FLT1 PTPRE ACAA1 FGA WARS1 TIMD4 EGFL7 S100A13 CTSL COMMD6 ATP6V0C SMCO4 FCRLA SELL ACP5 CCL4L2 SNN FUS CDKN1C RESF1 PRCP TNFRSF9 MAP3K7CL HLA-DMA CXXC5 DENND2D ARAP2 S100A16 EPB41 ZBTB38 ZEB2 SYK IKZF3 VAT1 LMNA ARID5A APOC3 GPR183 LGMN ATP6V0B ZAP70 KCTD12 GNLY RIPOR2 YARS1 APOC2 CAT BHLHE40 EZR IL18 SATB1 RORA CCR5 RPL4 C1QB AMBP RPS3 MAN2B1 S100A10 PRSS57 CD3G MSR1 ITGAM RPL27A DOK2 EIF3L GIMAP4 RPS17 TNFSF10 FCRL5 CD160 TGFBI AIF1 DDIT4 PXN CLEC1B GABARAP PGLS CD63 OASL ETFB NLRC3 HES4 RSU1 RSL1D1 ILK DNPH1 PAX5 SASH3 GPR171 FOXP3 PEA15 SOCS1 NME2 TPI1 PAG1 MT1G POMP UCP2 LYZ SNX2 CD164 NIBAN1 CPPED1 SPN RUFY1 MT1H SOD1 GZMB SPIC CALM3 COCH KLRD1 COL4A1 PLD4 GYPC HGD MRC1 TMEM37 DHRS3 NDFIP1 FGG SYNE2 CFD RHOB NRP2 SAMHD1 TIMP3 PPBP FNBP4 QRSL1 CDKN1A IFIT3 TNF BIRC3 DAPP1 TYROBP HLA-DRB1 LAIR2 MMD S100A4 PXMP2 GNG10 FXYD5 CCDC107 CELF2 RAMP2 GAPDH RPS11 RPS12 RPS15A C1orf162 THBS1 LAG3 NPL RARRES2 ESAM SLC11A1 ARHGAP24 SLC7A7 RPS8 ADAM19 RASAL3 COX7A1 CNN2 ORAI2 IL4R NIBAN3 FHL1 YBX1 CD19 RPL13 PRKAR2B NCR1 AKAP19 KLF3 SIT1 EIF4B AGTRAP SEL1L3 HERPUD1 CALHM6 LAP3 AKR7A3 GRAP2 SH3BGRL3 ATP2B1 PPP1R2 EPHX1 MCL1 SAT1 POU2AF1 SDCBP CCL14 TF CST3 RAB29 MYC ACKR5 CDO1 PLEKHF2 LEPROTL1 LY6E GRB2 FCN3 CDC25B PARVB CLEC9A NCF4 RPS6KA1 PVALB SH3BGRL2 CLEC7A ARG1 PLEKHA2 CHST2 BCL7A TCIRG1 RGS1 ADH6 GNG5 PABPC1 GCSH CD14 SH3BP1 TCL1A GNMT SCN1B STAP1 GSTA2 ARPC1B IFNAR2 DMTN AKR1C2 HDDC2 OSBPL5 IL17RA KDELR2 XCL1 RHOG TFPI2 CCL23 IL7R GBP2 CRTAM ACTN1 HRG NR1H3 TXN OGT ADRB2 FLOT1 ASGR1 CCND3 PF4 ATP1A1 FEZ2 EHD3 IFNGR1 PRELID1 KIR2DL3 GSTO1 SLAMF7 CTSW SLC25A6 BHMT2 GPX2 CD4 ZYX OPTN GAS2L1 PAK1 JAM3 PYHIN1 NCR3 CTTN ST13 RPL6 ACTN4 ZBTB16 XCL2 RALGPS2 RPL30 JUNB ZNF600 MAFB MTPN SLC1A5 CCND1 STAM PDE3B LRRK2 GNAZ IL2RG SERP1 IRF1 UQCRQ CBLB PLA2G12A LGALS9 RNH1 DPYS APOA2 RBP7 ITGA4 SEC11C ARHGAP9 CREG1 GNAI2 TPST2 EEIG1 NUPR1 PLPP3 HLA-DQB1 GPBAR1 PASK CD180 CTSH FKBP1A VAMP5 TGFBR2 NOSIP TCF7 AZGP1 CDC42EP3 CYP2E1 PLAUR SNX22 FCGRT MYOM2 PTGDR LIMS1 KLRG1 TOX2 BNIP3 THEM4 STX7 RPS25 RPL7 SPON2 ITGAD AHNAK CYBB NPM1 RGL1 TPP1 FASLG GSTP1 TUBA1A LIME1 CD52 GYG1 KIR2DL4 G6PD LPCAT4 R3HDM4 IGFBP7 GFOD1 RPL23A BEX3 SPI1 ADIPOR1 ARHGAP15 MT2A GDI2 SGK1 CARD16 ADGRE5 CDKN2D KLRB1 SYTL3 CD2 GZMM HMOX1 MSN CD74 RNF130 COX7C SEC61B ANXA2 MYD88 LDHB OSTC PLTP MT-ND1 APOBEC3A LST1 PNP HSPD1 PTGER2 SYNRG CD82 HCK CD248 ADI1 TMIGD2 CCR7 UPB1 TMC8 TM4SF1 ACAP1 GZMK ARHGEF3 ZNF706 S1PR1 TESPA1 NUCB2 ITGAL HEBP1 TALDO1 FOS RPS16 EPAS1 FLNA SULT1A1 IFNGR2 ACSM2B BANK1 RPL36 GLIPR2 CRTAP PLP2 MARCKSL1 PCBD1 SPTAN1 GZMH ITGB2 AIM2 FCRL2 OIT3 C19orf38 LMBRD1 ACTB EAF2 MNDA LILRA5 ASL EEF1B2 APLP2 NKG7 BSG LILRA2 CDKN1B BTG1 GLYAT OAZ1 PIM2 UQCRB RPS9 CHST12 EPB41L2 MT1M OCIAD2 MYCT1 PLXDC2 ZNF385A CD79A TXNIP SELENBP1 ARPC3 RELN DUSP1 PKIG NACA NINJ1 GADD45B HLA-DQA1 MFSD1 STOM EIF2S3 VASP C1QTNF1 CLEC4A NMUR1 POLR2L POFUT4 TRADD IFITM2 TREML1 C12orf57 IFITM3 TSPAN4 TPT1 SURF4 CTSD PRDX6 PPT1 H2AC6 APP VIM SMG1 ATM ITGB7 SLC75A1 NCAM1 FABP3 TDO2 DHRS7 ITGAX ARPC5 FXYD1 FCN1 ADD3 HLA-DRB5 TNFAIP8 SARAF MGST1 FGL2 FBP1 STING1 DRAM2 GFI1B CYB5A GJA4 P2RY11 CUX1 HAVCR2 CD163 MPEG1 RPL14 GPR68 GSTM1 TCEA3 MAPK1 PRAM1 RPS21 RAB11FIP1 PKIB LYVE1 ANGPTL3 FCER2 CPNE3 IDH1 IL4I1 IL23R BCAS4 JCHAIN PLPP5 UBE2J1 CCM2 RPSA SRRT RPS19 PTGR1 COLQ PF4V1 PGRMC1 ID2 CTLA4 NCF2 FCGR2B COX5A CAMK4 HINT1 NICOL1 CD28 LILRA1 NHERF1 RPL38 PTGS1 SNAP23 HLA-DOA SNX10 TSPO RUNX3 FOLR3 RPL22 TMSB4X NAIP LAPTM5 CNPY3 IL6ST FERMT3 LY96 TMEM176A ACRBP TRABD2A FGR IFI30 BST2 H2BC11 LDLRAP1 EPHX2 LILRB1 CCDC50 PILRA SEMA6A TMEM91 H3-3A COL19A1 SSR2 DNASE1L3 CLEC12A RBP5 SNX29 CXCL16 RAB11A COBLL1 TSPAN7 POLD4 CXCR5 GPX1 COX4I1 POLR2J3 NUP214 PTPN18 FYN LDHA PTTG1 P4HB S1PR5 ICAM1 AGK SYTL1 FLT3LG CMTM3 ALDH1L1 HSP90AB1 IFNG BLNK OSTF1 C1QA NID1 ROBO4 SMPDL3A ADAP2 CD244 RPL18A EVL PPA1 ASS1 ALDOB GBP5 ADH1A ASH1L CRHBP EVI2B ADISSP TIGIT PTGER4 IL6R PDLIM1 LY86 LSP1 MYL9 IL18R1 RTKN2 ATP5F1E SPRY2 MBD4 EPN1 SMIM14 MMRN2 IQGAP1 PLCG2 DGKA CD55 RPL21 RGCC CMBL LILRB2 ALDH6A1 SMCHD1 RPL5 RAB20 RPL36AL P2RY8 HSPB1 ACSM2A PTPRB ANKRD12 TESC IDO1 NCOR2 MCUB PSAP RGS18 BHMT ANXA6 ZCCHC7 RPS4X OTC MT-CYB NKTR CPVL GLRX LITAF MAL TUBB1 PATL2 CD44 CMC1 BAAT KLRF1 SHMT2 ALDH1A1 CA2 DIP2A TGFB1 CD8A MYBL1 NDRG2 RGS10 MT1X RHOC ARPC2 STAB1 TMEM14C GAMT ADGRG3 CD22 BLVRA ARPC5L CD40 LILRB3 CNN3 PTGDS HMGCS2 GAA LILRB4 FGD2 PPIB FPR1 C1orf54 SMARCB1 CLEC3B TYMP CD96 CAPN2 RIDA CCDC88A SAMD3 VCAM1 GSTM2 BTLA MBP ADGRE2 RAC2 STMN3 COL4A2 LEF1 SERPING1 CD8B DDX17 TNFAIP2 TRAF3IP3 GSN CAST GPNMB TIAM1 RPLP0 MGLL PLAAT4 TNFRSF4 DBI MS4A7 APMAP RGS2 SRSF7 SH2D2A SLC4A10 RNASE6 MS4A4A CLEC4G RBP1 BLK MEF2C FCRL1 CX3CR1 SLFN5 WASF2 PLAC8 PIK3IP1 LDB2 TGM2 PLD3 RAB24 CSTB YWHAQ ALB ADK CD79B ITLN1 TNFRSF1B ANPEP MACF1 LIPA MT-ND4L CD320 RUBCNL TPM4 KRT8 TSC22D1 UBASH3A RPL12 EFHD2 IGSF6 ANO6 TCF7L2 STAT1 LIFR RNF214 MYDGF KLRC2 RPL35A TAP1 RASSF1 RPL31 VSIR IL2RA TMBIM1 TIE1 RPL17 ITGA2B PARP15 RASA3 CCL5 WDFY4 PARP8 HLA-DRA RPL37A NT5C3A FOLR2 PPP2R5C CST7 NAGK CD47 DDT A1CF APOA1 MAF BCL11A TUBA1B ITM2C CD151 EOMES TNFRSF25 CSF3R IL2RB RPL11 NHERF2 DAB2 TBXAS1 PDCD4 RGN NPC2 SPTSSB BIN2 RNF213 ETV5 PECAM1 GATM STARD3NL RAC1 RPL22L1 FTH1 CORO1B PKM KHK PIM1 FTL DUSP2 HNRNPA1 CEP78 NFKBIZ SLC2A6 SERPINA1 SSPN RPS29 IL33 ANP32B MS4A6A LAT GLUL RPLP2 RAB27B F8 CARD19 SESN1 MT-ATP8 HK3 ARID5B RPL32 TTC14 CD36 LAMTOR1 IL10RA CD84 HYAL2 LRRN3 ABCB1 BIN1 RPL9 RPL39 TOMM7 PTPN4 DSTN NFE2 LGALS3BP MS4A1 ERN1 OXNAD1 UVRAG PDCD1 LTK RPS6 BID STAT4 HSH2D CD99 TNFSF14 CLEC10A NELL2 KIAA0040 FUOM CD48 ITM2A LPCAT1 CRIP2 GCSAM THEMIS NRP1 BACH2 PTPN7 ZNF292 RPL27 VAMP8 SPOCK2 SELPLG COTL1 TFDP2 RACK1 SIGLEC10 IL32 TMEM176B GSTA1 GRHPR AFF3 APOC1 NPDC1 GGA2 CAPG MYLK ALOX5AP CKLF PPP1R14A CYB561A3 TLN1 CASP1 SH3BP5 CLEC4M ISG20 CTSC PRDX1 PEBP1 LAIR1 SPINT2 RAB31 FHL3 OGA CDCA7L LCK HLA-A TMSB10 ARHGAP6 CEBPD N4BP2L2 TCF25 PTPRCAP TLE5 FAS VPREB3 GLUD1 KLRC1 GRN PBLD CD38 HLA-DOB IDH2 AKR1C4 VSIG4 CD3D CFP CALR GPR65 RPS14 SUN2 ADGRG1 NET1 MT1F RORC LGALS3 VTN BLVRB MYO1G ADGRL4 TAGAP SLC40A1 C1orf21 RPS13 CIITA RCAN3 ZNF683 TM4SF18 CLDN5 MCTP2 RPS3A RPL37 AMD1 FCGR3A RSRP1 CD69 NCF1 RPL19 NOP53 TST VCAN EEF1D LBH TSC22D3 KYNU CD7 IGLL5 CD6 FAH RNASE1 TMEM204 PGD ELOVL5 C5AR1 RPS24 ANXA1 PHYH CETP WBP2 TMEM140 NRGN RPL24 PRF1 TP53I11 GSTK1 CLPTM1 FCER1A INPP4B ALDH2 TSPAN13 AGXT CISH EIF2AK1 CD37 S100A8 DNAJC15 CDH5 GNG7 HAO2 PDE2A FCHSD2 CHMP7 MZB1 NPY1R DERL3 DDAH2 OST4 MPST MTSS1 CXCR2 CRIP1 F5 CD59 CCR4 KDR ALKBH7 HNRNPLL TTC39C LNPEP MT-ND5 KMT2A GUCY1B1 GLYCTK PLEKHF1 CLEC2D DCXR MAT1A RAP1B LGALS1 HAAO S100A9 ITM2B IKZF2 KRT18 CCR2 CAMK1 CYRIB SWAP70 NCOA4 SCARB2 ASCL2 ODC1 SRGN LAT2 PRSS23 GNG2 PRNP TAPBP ATG3 SH3YL1 STXBP2 CORO1C GPI DUSP6 ORM2 PRDX2 CD3E AKR1C1 VPS13C CSF1R RPL23 AKR1A1 CAPN12 TBC1D4 PTPN6 FXYD6 ABCC3 ALOX5 ZFAND5 CCNL1 ATF5 ADGRF5 IGFBP4 CTSA HOPX CD9 GNB4 TSHZ2 S100A11 MAX IL18RAP PDIA3 ARL4C CBR1 KIR3DL2 KLF2 ADAM28 RPS28 RPS23 YWHAH FLT3 HLA-DPA1 RPL29 KIR3DL1 SHTN1 HBB ECHDC2 SSR4 RPL18 RPS5 ICAM2 C19orf33 TCN2 IRF8 LYAR HELZ GNPTAB CXCR6 CCL4 AHSG PIPOX SLAMF1 LYST FABP5 TMEM40 VCL DDX5 H3C10 RPS18 CYFIP1 SP140 CXCL12 CD27 NAP1L1 ABLIM1 SYPL1 TC2N LCP2 LIMS2 TGFBR3 TPD52 SERF2 PYGL PTMS RPL10A SYNGR1 GLYATL1 KLF4 HP NSA2 EIF3F CD300A CCL3L3 GNPDA1 GK5 SYNE1 PCED1B CHCHD10 PILRB KLRC3 ASB2 ADH1C RPL26 CD72 HLA-DPB1 KCNA3 ENDOD1 ACAT1 RHEX ARRB2 PTPRC LTB ECM1 CD5L CXCR4 NOSTRIN TNFRSF13B DECR1 HVCN1 PCSK7 HHEX CD247 TPR RBP4 SNCA CDA PRDX4 CLTA APOH RPS10 SYNGR2 MARCO SLFN12L FKBP11 EEF2 TES MYO1F CD302 CD300E C12orf75 TRIM58 GMPR DMXL2 BCL2A1 APBA2 EIF3G AAK1 TAGLN2 LGALS2 RNASET2 FOXP1 CSF1 ID1 GRINA GOLGA8B BRI3 SIRPG S100A6 MACROH2A1 SLC25A5 STK38 AQP3 RAMP3 AKAP12 MLH3 ARHGAP4 SH2D1B GCA IFI6 TIMP1 CLEC2B FCMR HSBP1 STK17A MT-ND6 CD5 ORM1 TBX21 ANKRD44 GNG11 S100B PRKCH CEBPB LILRB5 SCIMP MPIG6B TLR10 XBP1 MLC1 S100A12 CXCR3 RPL3 CMTM5 ARGLU1 MBNL1 FAXDC2 ODF2L F13A1 AKR1C3 CALM1 CLU BTG2 C1QC ASAH1 PYCARD HLA-DQA2 TMEM123 CLIC3 SPARC KIR2DL1 ICOS RPL34 NFATC2 RNF11 PLXNB2 APOBEC3G RAB32 FEZ1 TUBA1C FTCD REL

Column: jci-135-175241-s196.xls-Supplementary_Table_3-Suppl_Table_3
Genes (1058): SEC11A PRDX3 ARLN IRF8 CD52 ATP6V0D1 RPS17 SAA2 GAPT JMJD1C RPL38 SLC43A2 HCLS1 RGS21 GLRX HMGN1 VASH1 SNX6 GCH1 ZFP36 ATG3 UQCRC1 BTF3 APLP2 RPS12 GPNMB PSMB10 SIRPA IFNGR2 DBNL COX14 CFD CKLF RPL23A MYL6 SRSF9 ANXA11 MARCKSL1 DDAH2 OAS1 RPL37 RPL34 CD84 UBL5 HNRNPA2B1 NAPA COX5A NDUFB8 PA2G4 SLC2A3 ATP6V1F CALCOCO2 MTDH FXYD5 UPP1 INSIG1 TUBA1A RPL30 POLR1D HLA-DMA CETP SFT2D1 TMED9 FCGR2B RPS26 TPMT AMBP FOS RPS20 MACROH2A1 CST3 S100A11 ATP6V1G1 SNRPF RAC2 RPLP1 PDIA3 TIMM13 GSTO1 PPIB EFR3A AKR1A1 TIMP1 ATP5PO CEBPD RND3 VCP ATOX1 LAMTOR2 FABP3 TMEM123 TRIM14 ATP5MG SRGN EEF1A1 DNAJB11 TFEC FGR BTG2 SLC25A6 APOC3 PSMB3 UBE2D2 MT1X RNASE1 RFK RPS29 APOE LIMD2 NCF2 YPEL5 CALHM6 OSTC DNPH1 RPS25 PABPC1 CTSS MRC1 HBEGF VCAM1 RAB20 RPLP0 ATF4 RPL9 HNRNPDL GABARAPL1 RACK1 NECAP2 RPL8 B2M MCUB UBB GTF3A VAT1 ARL6IP4 HLA-DRB1 RPS27A ATP13A3 RBM8A ARPC2 RIT1 MAP3K2 DDIT4 RPL27A SLC25A5 STAT1 EVL SIGLEC7 SH3KBP1 GK CPVL NAA10 ALDOA MT1E RTN4 FABP1 TUBB MANF BCAT1 HMGB2 KDM6B CARD16 RGS2 CHCHD2 MT-ND4 DDT TTR PDE4DIP S100A4 UQCR10 GCHFR PSENEN HMGB1 CCL3L3 GUK1 CATSPER1 ANXA5 KCTD12 SELENBP1 LSM4 PDCD4 LGALS1 VSIG4 OST4 FKBP1A GNPDA1 APEX1 ENTPD1 AAMP PCBP1 MYDGF CALM2 TXN ATP5MF ZFAND5 C3 MAX XRN2 FKBP5 PLAAT3 YWHAQ VKORC1 VAMP3 PDLIM7 TPM3 SNRPD1 MPEG1 NEDD8 LYZ RPS19BP1 RPS11 EIF3G LAPTM5 ME2 ATP6V0B NCOA4 AREG GBP2 TPT1 MX1 YWHAZ OSBPL8 SERF2 NFIC POLR2I SNU13 JUND FAM107B LRRFIP1 RPL24 TRAPPC1 ID2 BTG1 TOMM22 BCL2A1 SPINT2 CD53 TREM2 VAMP5 FSCN1 ZFAND2A POLR2L C6orf62 PGAM1 SCAF11 HNRNPU BLVRA WARS1 EIF1 GRN YWHAB YBX1 SUB1 MT-ND6 CIB1 RPL37A DUSP1 H2AZ2 CORO1C EIF4EBP1 RPL5 RILPL2 APRT SCARB2 RPS18 RAB10 PSMA6 TOMM7 COXFA4L3 ZFP36L2 SMCO4 HSPE1 HLA-DRA RHOG BASP1 SKAP2 LYVE1 MGLL PSMA4 DECR1 FABP5 ZNHIT1 HK3 LSM7 ADISSP ARHGAP4 MGAT1 CNBP SDS PSMC4 HMOX1 MRPL23 IFITM2 DRAP1 SELENOK ATP5MC1 CHMP4A BANF1 CD74 CD36 TLE3 DPYD IL1B PSME1 SKIL RPS16 MERTK PRKAR1A LAP3 COX16 MCL1 CHD1 VSIR SPI1 ENY2 NKG7 PRKCB SERPING1 RAP1B ELF1 FCN1 EVI2B COX6B1 CAMTA1 RAB7A TAGLN2 PHPT1 RPL18A PLD3 TGFB1 RPL13A MPP1 EEF1D RPL35 DOK2 TSPAN4 HSPA8 CORO1B SF3B5 PPP4C PFDN2 JCHAIN H3-3A NADK NOL7 FEZ2 RPS24 TMEM258 DDX21 RBP7 AP2S1 COMMD6 PDLIM2 UBE2L6 ATP5MC2 ATP5F1E RPL4 POLR2J RPS15A CCR1 MT-CO3 FOLR2 GAPDH HLA-DPB1 CD68 PDK4 TTYH3 TPM4 NDUFC1 PTPN6 PTPRE RPS21 CAPG SH3BGRL3 ATP6V0E1 TIMP2 SF3B6 ABI3 HLA-E RGS10 FGB LYST TMEM167A STAB1 MT-ND1 DAZAP2 EIF3M LY96 MAT2A ALB CST6 CXCR4 FGG IRF1 RPL17 RPL23 DBI PPT1 ME1 ACTR2 PCBP2 RGL1 H2AZ1 ASGR1 TPP1 TMEM176A CHCHD10 JAML MAGOH APOC1 PFDN5 S100A6 WDR1 SLC11A1 TMT1A LSM6 CSF1R LYN FIS1 SMDT1 TMSB4X COX4I1 PPDPF CYBA MAFB NACA HMGN3 CFP FLNA FGA TRIM22 HNMT PHACTR1 STX10 RPSA SURF1 TXNIP SOD2 FAM133B CALM1 S100A8 C5AR1 PFN1 FCGR1A COX5B ENO1 COX7B PEPD GBP4 SRSF2 RPL32 PPP1R15A PRR13 NCF1 HLA-DRB5 MS4A6A COXFA4 CTSL MT-CYB GLIPR2 BRI3 MARCO PRDX5 ADAP2 RPL7 MS4A4A CUTA LAMTOR4 SSR4 MIDN LAMP1 ARF1 SORL1 FKBP2 LDHB CD93 RPL31 SCO2 RPL28 PTGES3 RPS3 RAB1B FEZ1 CTSH PET100 S100A9 VMO1 SH3BP1 KLF10 TGIF1 EEF1B2 CAPN2 RBX1 GATM SNX9 ITGAX ACTG1 GPX4 WSB1 G0S2 TMBIM4 RGS11 SELENOH ERGIC3 SQSTM1 TYMP MT-ATP8 MSR1 GBP5 ITLN1 CSF2RA MT2A LGALS3 TUBA1B OSM C1QC EMP3 ATP6V1B2 XRCC6 PRNP RPL22 PLEK NAP1L1 LAMTOR5 AVPI1 IFIT1 JUNB TMSB10 DSE LPAR6 RGS19 ANXA2 GABARAP MOB1A HLA-DQB2 SULT1A1 TRIR JUN KLF4 PRDX1 THBD GBP1 TAX1BP3 EIF3H TMEM230 CLEC7A SAA1 VAMP8 ABCA1 RETN ZNF90 LCP2 HSP90AB1 GNG5 SLC3A2 ARRB2 RPS7 IFITM3 CCND3 NOP53 SELENOP RGS1 FTL FN1 FCGRT TIMM8B HLA-C NCOR2 RPL36A TSPO MGAT4A PKM PLTP ALDH2 COPE CCL4L2 GPR183 CD44 ATP5F1C LSP1 IFI35 OAZ1 EDF1 ITGB2 MRPL33 ATP5F1B DUSP2 ASAH1 FTH1 PLIN2 CLTA FERMT3 MAF ICAM1 ACP5 MRPS6 PGK1 SRSF3 XBP1 SDF2L1 CFLAR CLEC10A GRB2 CD14 CLK1 CXCL8 RPL35A SGK1 CLEC5A IFNGR1 RPL39 MEF2C RNF10 LILRB5 CD69 ACTB ZYX CMTM6 AIF1 ATP6V0C POMP AQP9 GZMA LAIR1 ITM2B SRSF7 KHDRBS1 FCGR3B NDUFA11 SLIRP KRT10 MICOS10 CARD19 IER2 MT1F UBA52 SAMHD1 ANXA1 CD63 TXNDC17 RPS14 S100A12 GADD45GIP1 DDX5 FPR1 PPA1 SERP1 RPL11 ATP1B1 CD59 GNB2 FAM174C SPP1 TMA7 RBIS SCD APOBEC3A SLC7A8 MTCH1 TYROBP AKR1B1 PDXK CLIC1 LGALS8 GPCPD1 ICAM3 NDUFB7 PSMC2 RPS3A TKT LCP1 EIF3E HNRNPC NDUFA13 SERPINB9 PSMB1 SNRPD2 RPS15 WIPF1 C2 CD58 MYD88 HLA-A PLP2 RAB1A CKS2 PSMB9 FAAP20 NR1H3 PYCARD RPS2 GIMAP6 GPSM3 HNRNPA1 RSRP1 HLA-B EIF5A HSPA1A CALR ATP1B3 RPL19 DYNLL1 RPL10A CEBPB HNRNPA3 UQCC2 TALDO1 MKKS EPN1 DNAJC15 VCAN SLCO2B1 NCKAP1L CYRIB SELENOW SEC61B RPS23 NACA2 LRPAP1 RPLP2 SRP14 OLR1 COX6C ALOX5AP A2M FMNL1 ACTN1 UBC RPS10 RPL27 BLOC1S2 RPL41 TGM2 UQCRQ ANKRD12 HSPA1B OSTF1 GLIPR1 EVI2A NPL CNPY3 PECAM1 CSTB VEGFA CBR1 RNF141 NDUFS4 SDCBP HNRNPA0 RPL18 RNPEP KLRB1 CREG1 PSAP EFHD2 STOM ARL6IP1 KDELR2 FNBP1 ETNK1 POLE4 TMEM176B PSMA7 ATP5MC3 DUSP11 GIMAP7 MYADM CTSC GMFG SEC61G ZNF331 RHEB PEBP1 SPCS2 IFI27 NHP2 EPSTI1 CXCL12 FOSL2 H3-3B SNRPB CALM3 NBEAL1 RNF114 CTSB GNG10 RAB8A RPL13 RNH1 MVP MYL12B RPS9 SNRPG SIGLEC1 COX7A2 HLA-DQA1 HLA-DPA1 EPB41L3 JPT1 JTB CRIP1 MRPL20 PLAUR SOCS3 NME1 GIMAP4 ZNF385A PLAAT4 LSM3 NPC2 THEMIS2 CCND1 LTAP1 ORM1 EIF6 PLXDC2 CD9 IFI30 ARRDC3 KIF5B LIMS1 AURKAIP1 GSTP1 LST1 ECH1 YWHAH CYCS NDUFS6 FUS HSP90AA1 VIM LGMN IQGAP1 ARPC4 MRPL52 ABRACL EIF1AX TMIGD3 AP1S2 PFKL NDUFB11 MGST3 OAZ2 SSR2 GNAQ HSPB1 NDUFC2 CD5L C19orf53 EIF3F SFPQ RPL29 SPCS3 IL32 HIC1 NUCKS1 GADD45B RPL36AL STXBP2 HMGA1 LGALS9 PIK3AP1 CSTA EPB41L2 GNAI2 NINJ1 C1QB REEP5 CHMP4B SLC25A37 CDKN1A HLA-DMB NDUFAF3 COX6A1 HNRNPM NR4A2 GLUL RGCC FKBP8 SNRPE CD164 CTSD RPS4X CORO1A NDUFB1 DUSP21 MYL12A RPL3 ARL4C HSPA5 NDUFB9 RPS8 TAGAP BLVRB TUBA1C PSMA1 SBDS PLD4 EGR1 REL NDUFB2 STMP1 RPL36 HSBP1 RPS27 LITAF CD81 ARHGDIB CFL1 REEP4 PLAC8 M6PR FOSB FCGR2A TPI1 SLC16A3 FAU BAX EIF3K SNX17 ELOB RPL10 MT-ND5 RPS19 RAC1 LGALS2 PRELID1 NICOL1 RPL15 IER3 ALDH1A1 ARPC5 RHOC CAP1 NFKBID PIAS1 RPL21 CD37 CD48 CDA CD4 SLC40A1 SPIC CALML4 LTA4H TREM1 PSMA2 SDC3 ADI1 APOA2 BUD31 ARPC3 BRK1 ATP5MJ MNDA MT-ND4L PSMB6 CHMP1B PYURF PRAM1 APOA1 HP RPS5 RPL6 MCEMP1 MTMR14 COTL1 RPL7A LAT2 BLOC1S1 C1QA SNAP23 NFKBIA CSRP1 NAGK VAPA OGFR RPS28 CD163 IL1R2 CAPZA2 ACTR3 COX8A THOC7 VASP CD83 ARPC1B CCL3 MT-ND2 RANBP1 CRYL1 PSME2 CNDP2 NDUFA1 EIF3D ELOC RPL26 TGFBI PRKCD RNASE6 MS4A7 NME2 IFT25 SRSF5 ATF3 RNF213 TRMT112 CCL5 AP2M1 TMBIM6 CLEC4A NR4A1 PPIA S100A10 MIF RPL14 CLEC12A RPL12 UCP2 HERPUD1 GPX1 HCST RPS6 GSTK1 LIPA ZNF706 DNAJA1 IRF2BP2 ADH5 RAB32 PYGL ISG15 LDHA NOP10 FUCA1 SLC25A3 SDSL AXL COPS9 NAMPT PTP4A2 HCK SNX10 RHOA SNX1 PTMA HLA-DQB1 SNX2 SERTAD1 EEF2 TBL1XR1 IFIT2 UQCR11 RPS13 PSMB8 CCL4 IFIT3 ADA2

Column: jci-135-175241-s197.xlsx-Fig6C_qPCR_genes-Unnamed_1
Genes (6): IFI27 ZFP36L1 CETP IFIT3 MAFB NR1H3
